Paper: PMC12271203
Source: Rummagene, which extracts columns of genes from supplementary tables. Genes are given as human symbols even where the study used another organism, and not in the table's order.

Column: fpubh-13-1611273.nxml-Table_1-No_1
Genes (13): RPS18 RPS27 RPS20 RPS16 RPS28 RPS25 RPS24 RPS15 RPS26 RPS21 RPS23 RPS17 RPS19
